Paper: PMC4833515
Gene lists read by software from the paper's tables and supplementary files (Rummagene). Names were converted to human gene symbols, whatever the organism studied; row order is not kept.

Column: v1.xml-Table_1-Unnamed_0
Genes (11): ABCA1, CYP11A1, CYP17A1, CYP21A2, GAPDH, HSD3B2, LDLR, LIPE, NR5A1, SCARB1, SF1
